Source: Rummagene, which extracts columns of genes from supplementary tables. Genes are given as human symbols even where the study used another organism, and not in the table's order.

Genes (5): SDHA SDHAF2 SDHB SDHC SDHD
Column: vsi-41-30.nxml-Table_3-Gene

Paper: PMC12643793
